Paper: PMC8748689 (part 5 of 9)
Gene lists read by software from the paper's tables and supplementary files (Rummagene). Names were converted to human gene symbols, whatever the organism studied; row order is not kept.

Column: 41467_2021_27651_MOESM5_ESM.xlsx-Supplementary_Data_2-Unnamed_34
Caption: correlation of their expression level with the ESTIMATE immune infiltration score (absolute correlation ≥ 0.**2**)  Supplementary Data 2
Genes (1198): PTPRCAP, PSMD12, ACAT1, GART, RPAP3, PARP2, SCN2B, SPN, DDIT3, VDAC3, PDCD1LG2, AHCTF1, TXN, CLTCL1, SEH1L, NCKAP1L, ISLR, LGALS1, FANCI, PIAS1, GRB2, EIF6, H3C4, MIF, NR3C1, CD8B, BOP1, MBP, SERPINA1, SPTAN1, MCM6, FBXW11, RPL36A, TBCE, IRF2, CEP152, NUP205, POLR2I, GABARAP, RUNX3, MYC, AP2A2, SOCS2, HSPH1, POLR2F, FGR, VBP1, ETS1, OAS1, BUB1B, ACTG1, TBP, PDS5B, VDAC2, SAE1, NSD2, STAM2, PES1, HDAC1, KIF18A, STK4, DOK2, UBL4A, CD81, HFE, ITGB1, PPP3CA, IRF1, RPL37, SVIL, SMC3, MS4A1, MCM2, TCP1, TFRC, LRPPRC, HNRNPC, RPA3, RPL6, JUP, PIP5K1B, FOS, TRAF1, HECW2, IL4, LAT, STAT5B, KITLG, ANK2, CCNE2, FBXO5, KIR2DS4, KDR, PIP4K2C, PHF11, RPS7, EDEM1, SYS1, NUP37, PSMD14, CD3G, TRIM21, GOLGA5, UGGT1, PLCB3, PSMB9, POLR3K, KPNB1, IFNG, DNAJC1, PSMC5, PML, CYC1, MME, HSP90AB1, HPRT1, CDK2, APEH, GNAI2, IL5RA, POLR2L, HSPA4, HTT, MRE11, SSRP1, PSMD10, RAD23B, PECAM1, TYK2, IL4R, UACA, SET, RRM2, PSMA8, SMARCC1, MAP3K7, DCUN1D1, SLC39A4, CD9, RPA1, USP10, HLA-DRB1, MAPK8IP2, NCAPG, TELO2, NCBP1, IFITM1, CIITA, DDX11, PCBP1, STX6, ARRB2, POLR1G, DARS1, TNPO3, ACTR6, TFAP2C, STRN4, UNK, PDCD11, POMT2, AR, TMEM171, MRPL40, FHL1, WDR18, HSPE1, TAP1, SEC23IP, UCHL5, YKT6, FLT3, DLD, NDRG1, VWF, RAB10, CKMT1A, IL2RG, WAS, NUTF2, RAF1, CACYBP, ANXA6, SAR1B, TRAP1, RCC1, TOMM40, LILRB2, BLNK, CDC42, LYL1, LGR4, APEX1, BCAR3, TARDBP, CD59, SAR1A, DEDD, CENPE, NSDHL, EPS15, SEMA4F, SIRT5, LARP1, KPNA2, NUDT5, DCTPP1, SKA1, PSAT1, MTHFD1, ILK, PTGES3, CDK5, PFN1, CEACAM21, RNF2, DNAJA1, CD1D, VCL, CTSD, TNFRSF1B, FYB1, G3BP1, TPT1, ARPC5, ELAVL1, AHCY, HLA-DOB, SLAMF1, EZH2, PAK2, LILRA1, PTPN1, CYFIP2, E2F4, FUS, CD74, PDIA3, SLC25A5, MCM3, GAB2, EIF4A2, ANLN, RNF213, CCT4, HBA2, MLST8, ACO2, EGFR, JAK1, LRRC59, KHDRBS1, CDC25C, EXO1, CD4, EIF3B, PCLAF, BTK, RBM28, KLRK1, ZNF146, GTF2B, SFXN1, GABRE, ARHGEF1, CD8A, CAND1, YWHAQ, UBE2I, NLE1, TECPR1, PPARG, PSMC2, IL2RB, NME2, HNRNPR, TCF3, PTGER3, PSME3, CD86, SNRPA1, GLT8D2, NOP56, ITGA6, DIABLO, RPGRIP1, ADARB1, BRCA2, PDCD6IP, USHBP1, GSK3B, POLR2J, TAF6L, RCN2, CD274, SPTB, H2AX, RRM1, TNRC6B, SPI1, CD1C, FBXO22, SUPT16H, TUBB, TLN1, TAF6, CD244, BARD1, TERF1, TMED3, ADRB2, ATG4C, BRIP1, TRMT112, IGF2BP1, PRKACB, ATIC, SERPINB4, TMEM216, PTP4A3, AASDHPPT, ST3GAL4, NUP50, RBM14, CHUK, IL3RA, CD55, SIVA1, BTNL8, GORASP1, IFIT3, PHB1, CTSS, HNRNPAB, TLR2, RAD21, KIF2C, PAN2, IRS4, SPINT2, DRG1, FN1, SF3B3, COPG2, GRAP2, LSM1, CD3E, ZAP70, HLA-DQA2, CASP8, TYROBP, H4C4, COL14A1, POLR1D, SPTBN2, AOC3, CANX, CSTF1, TMEM223, PRDM1, ITM2B, STRAP, CSF3R, PFAS, HLA-E, TRAPPC10, LRRK2, STIP1, PTPN6, KLRD1, GFPT2, HERPUD1, TAB1, CUL4B, TUBA1C, HSF1, IQCB1, SEC61A1, PFN2, CD68, NCBP2, ENO2, RPS6KA1, ATP5F1B, VMA21, ARRB1, DDB1, DHX35, POLD1, MYO1C, SUCLG2, KPNA1, LCP2, CTLA4, IL1R1, GTF2I, TXNDC17, YES1, PFDN5, TUBA1A, DDT, CSF2RB, RAN, TUBGCP2, HRAS, PHKG2, SLC38A1, SYVN1, SIT1, SH3GL2, UBE2D3, SOX2, TUFM, DDX18, TGOLN2, DYNC1I1, RASSF5, CBR1, IL2RA, CD79A, AP1S2, TCTN3, A4GNT, NPHP1, PSMD11, DCAF13, RPN2, DEK, PRKCD, DDX1, TXNDC15, COPS3, INSIG2, PIK3R1, NDE1, ISG15, IL10, PSMC4, WDHD1, CD93, SLC25A1, PDCD6, RFXANK, HLA-F, S100A11, SIRT1, NUCLEOLIN, P2RY12, DAPP1, NF1, CCR7, BAG3, THOC2, UHRF1, SYNJ1, GFI1, TMEM51, RINT1, TMED7, PFKP, ARHGEF4, IFITM3, LCP1, TAF5, FKBP3, CAPN1, IL12RB1, UBA1, CCNB1, HLA-DOA, CCR2, ALDOA, SF3B2, CAPZA2, RANGAP1, PPP2CB, RFC3, LDHA, FAM241B, STAT5A, UTP15, PSME4, CHEK1, FIRRM, PRKAG2, U2AF2, WDR1, BIRC5, ACACA, KAT2A, TIRAP, TFDP1, XRCC3, INTS2, PPP4C, SPTBN1, PWP1, PSMB3, RUVBL1, CD247, CCR5, CLU, THY1, HOXB8, KCNJ8, TREX1, MRPS12, H4C16, HSD17B10, PSMD7, NUP155, SOCS1, PIP4K2A, SSR4, SATB1, CCL19, NME1-NME2, CD79B, RFX5, ACTB, CCR1, IPO13, HSPD1, LNX1, TFG, A2M, GDI1, TAPBP, FASLG, EPHA7, SIAE, HGS, RAD23A, IRF8, MNDA, CNIH2, MYL6, GSTK1, FSCN1, UTP20, PARP14, STING1, HNRNPD, ATP6V1B2, CD160, YY1, MAGEA6, SNRNP200, CSNK1E, HLA-C, WDFY2, POU2F1, BYSL, USP7, HLA-DPA1, RFC4, XRCC6, HSPA1B, NUP153, FCGR3A, DTL, CTNND1, BANF1, CALD1, CLASP1, CA14, GTF3C3, SMC1A, STAT4, APOE, TNPO2, CD82, MSH2, ITGA4, SFN, GSTM3, PRKAB1, IL6ST, PLCB2, KLRC4, CAD, RANBP1, PLEK, NUP93, DKC1, OLA1, CSNK2A2, CS, PRKCQ, OTUB1, TMEM17, H4C5, KEAP1, LAGE3, PSMC1, NUDT21, PSMB8, PSMB5, OCRL, SREBF2, HSPB1, DDX55, CD2, CCT6A, CSE1L, PSMD3, EIF5A, FAS, RAB5IF, PDGFRB, AURKB, PAK1, PIK3CA, GMPPB, SH3GLB1, HEATR1, GBP1, CD28, PRPF4, LSM7, RBM8A, NTRK1, ACTR1A, HNRNPA1, GTF3C2, ACADM, B4GALT3, LTA4H, STAU1, PLK1, RPS17, TAP2, PDHA1, GRPEL1, XPO1, ZNF207, SNRPB2, INPP5D, SP100, SFPQ, ZBTB16, EIF4A3, CCNA2, PREB, CDK5RAP3, ATM, PRKAB2, EIF3M, STAT1, SKAP1, DYNC1H1, CCNB2, SYNCRIP, AURKA, DUSP3, PSMA4, CCT7, DOCK1, MAD2L1, BATF, CD1A, TECR, UBA2, NUP43, FCGR2C, MAGEA1, BUB3, IKZF1, CSF1, MAGOH, MSH6, SMC2, IFNAR1, FOXM1, JAK2, RPLP1, RNPS1, SMARCA4, VIPR1, CTSC, H4C3, TFAP2A, GALT, ZBTB20, IL22RA1, LAIR1, SLC1A5, NFS1, XPOT, LGMN, CD33, ITGA8, SREBF1, ADAP2, SUMO1, SIGLEC5, TSC22D1, RPS19, CTAG1B, SOCS3, TSN, KCNA3, EIF3H, SNX3, GLUL, UFM1, ACTR3, CDK4, PSMC3, F5, HLA-DQA1, ENO1, HLA-G, GOT2, H4C14, RHOA, PATZ1, B2M, FYCO1, STAT3, IFNGR2, CTSZ, SEC24A, PRKAR2A, LIG4, RB1CC1, STMN1, RAE1, LGALS3, VARS1, CXCR4, UPF1, VDAC1, PDK1, TREM2, FBXO6, CSTF2, IFIT2, PACC1, PWP2, HLA-DRB5, GATA1, SUMO2, HSP90B1, CDCA8, KIT, PTGS2, ANXA11, IGF2BP3, HSP90AA1, KLRC1, IDH3B, SDHA, LYN, CFLAR, RFWD3, SRPRB, IPO4, KDM1A, CCT8, EZR, FOXP3, NCKAP1, CDC5L, RAB5C, IARS2, SUZ12, AGTRAP, CLIC4, CRKL, PPP1R16A, POLR2H, ETFA, TNIK, ILF2, PAG1, NUF2, RNASEH2A, TEK, STX16, BCAP31, TEC, TBX21, FLNC, GPR50, MRPS17, PDCD1, SAAL1, ATAD3A, HLA-DPB1, CPAP, BRF2, FAM91A1, ARPC1B, POLR2D, RPL8, KIR2DL1, LILRB1, CD5, HELLS, ERLIN2, TMF1, SOX4, ARPC1A, ERAP1, FOLR1, RCC2, TOMM22, MCM5, IMMT, KIF14, PIAS4, BATF2, TUBB2A, TRIM28, LNPEP, TRRAP, HIP1R, MDH2, PCNA, TNFSF13B, PAICS, ARHGAP25, CUL1, RAB14, RAB6B, SNAP29, GH1, CAV1, ATAD2, SOD2, ATP6V0A1, LILRA3, UBB, COPS6, LYPD3, PDIA4, ELMO1, BIN2, CD38, PGD, NMD3, P4HB, RAP1A, TCTN1, PPA1, IFI6, KNTC1, TLX3, PPIF, PRPF19, SIRT7, PDIA6, TNFRSF14, KIR2DL3, PSPC1, VAV1, WIPF1, IPO9, MAPK3, PTEN, AIFM1, FAM3C, IFNGR1, STAT2, IRF7, TRAT1, PA2G4, GTSE1, IDO1, FBL, COL7A1, CIP2A, TNFRSF10D, HLA-DQB1, PGRMC1, FLNA, RDX, TRIP6, JUNB, KAT2B, LRFN3, TSR1, IL7R, SCARB2, KIR3DL1, PTPRC, EIF4G1, PREP, ANK1, RAB41, RBPJ, EIF3D, EWSR1, MED20, ABCF1, GTF2F1, STAT6, HNRNPU, SOX6, FATE1, MYO19, IARS1, DNM2, MSN, HLA-DQB2, ANKRD28, ESR1, SEC24D, KLRC2, PVRIG, HTR3C, PIK3R2, SACM1L, CPSF6, NFKBIA, HSD3B7, LMNB1, CFTR, RARA, PRMT1, KRAS, GAPDH, ILF3, GANAB, UNC119, IFIT1, SNW1, KCNMA1, TRIB3, SHMT2, KCTD12, UBE2D1, DYNLL1, PTPN22, FYN, PSMB4, PLCG2, GOT1, PON2, CHERP, UBD, RBBP8, EPRS1, YWHAG, TRIP13, HCK, CCT5, CYCS, APBB1IP, STX5, PCGF2, NFATC1, LIFR, SRC, CKMT1B, NUP107, CCT3, TMEFF1, FCGR1A, PTPRJ, RPL38, PRMT5, SERBP1, TLR9, HMGCS1, NLRP1, TNF, IRF5, GABARAPL2, SMAD3, ARPC4, HSPA4L, RFC5, PSMD2, EPOR, NAT10, NARS1, SGTA, WDR4, MCM7, PSMC6, PRPF40B, GLRX5, PDIA2, TANK, GHDC, ELOC, NONO, IRF9, VIM, GCC2, DSN1, FGD2, PAXIP1, IFNAR2, ATXN1, NPEPPS, POU2F2, BCR, AP1M1, NOLC1, HLA-DMA, ATP1B3, PSMD4, FGFR3, NR2F2, E2F1, CDC50A, SORT1, NFKB1, AXL, CALM3, DDX19A, TLR3, PSMB7, VSIG2, TPM1, ADSS2, SNRPD1, POLR2A, CD80, WBP1, POM121, NF2, PTK2B, APTX, EIF3C, POLR1C, THOC5, EPAS1, TMCO6, SH3KBP1, HLA-A, MCM4, RAD51, BUB1, EIF4A1, YWHAH, GMPS, PRKCA, CHD4, NCKIPSD, SEC22B, HDAC2, RPL35A, PTK2, UFSP2, CD1B, HNRNPA2B1, FOXK2, TIMM13, GOSR1, HNRNPK, NFKB2, WIPF3, ECT2, HBA1, TRA2B, LGALS9, EIF2B1, NUP85, F8, VDR, PHB2, CTSF, MLH1, DARS2, CD3D, C1QBP, SRP68, NCAPH2, FAM114A2, JAK3, SYK, ITK, TP73, AREG, TAGLN2, CNBP, PTBP1, CXCL10, HSPA1A, FCGR2A, PICALM, TARS1, HEATR6, DHX9, AHSA1, SAMD9L, ACAT2, YWHAZ, YWHAE, IL9R, CSNK2A1, HLA-B, NSFL1C, SMARCE1, MAZ, RORC, FLT1, EXOSC4, GTF2E2, PDHB, POLR1B, HNRNPA3, CDC20, KPNA5, HLA-DMB, CDK1, AP2M1, COPS5, TTLL12, INTS7, CDC25A, DLG4, IRF2BP1, NETO2, XPO6, NFATC2, SIN3A, GATA2, AP1S1, RP2, MAP1LC3B, EFTUD2, PNKD, VEGFA, PABPC1, LYPD6, CKAP5, DNMT1, RBL1, CD63, IL2, VCAM1, PLAUR, GRK5, SNRPA, RFC2, WDR48, HSPA9, IGHMBP2, CEP250, IRAK1, PRPF40A, MAPK13, SP3, ASMTL, USP14, RIF1, KPNA4, INHBC, HLA-DRA, DOK1, CENPA, GRIA1, NASP, HMOX1, IGF1R, PIK3R3, PIAS2, DDX51, HNRNPM, CDC6, FH, SOD1, PIK3CG, ULK1, RBBP7, NUP133, RIGI, IGSF8, PSMD1, EEF1A1, CDKN1A, COPB2, PRKCE, BRCA1, CUL7, CNNM1, FEN1, GOLIM4, PDCD5, LCK, CCT2, IRF4, GATA3, MAP3K1, CHEK2, MR1, PRKDC, FARSA, NT5E, FCGRT, RUVBL2, TUBG1, ATR

Column: 41467_2021_27651_MOESM5_ESM.xlsx-Supplementary_Data_2-Unnamed_36
Caption: correlation of their expression level with the ESTIMATE immune infiltration score (absolute correlation ≥ 0.**2**)  Supplementary Data 2
Genes (711): SEC63, PRPF40B, TRAPPC9, PRKAG2, HERPUD1, DHX35, RPS6KA1, IDO1, GRAP2, CHD4, ARRB2, RASSF5, PCK1, UACA, HLA-G, PTPRCAP, UNK, APOE, OFD1, RIGI, PAICS, INPP5D, DDX51, CD33, KLRD1, APBB1IP, PAN2, CD1D, LGALS9, NOTCH1, ZC3HAV1, GTF3C3, HLA-DQA2, SIT1, TSN, EDA, VAV1, CKMT1B, FOXK2, IPO5, IL5RA, ST3GAL4, ACTR2, DOK1, PPA1, CPAP, IARS1, PTPRJ, DEK, UBD, CNTNAP3, PYGL, NFKBIA, CD44, PEX19, OCRL, NCBP1, PIK3R3, CTSZ, RAD21, JAK3, PIAS2, KCTD12, PHF11, MICA, TMCO6, CD8B, SEC16B, HERC2, IFNGR2, CAV1, PSMA5, DYNC1I2, ARV1, LCP2, VIM, IFI6, RAB36, PSMB3, HIF1A, HSPD1, PECAM1, GRK2, IRF9, SMARCE1, FBXW11, FBXO6, IGF1R, TNF, IRF4, UBE2D1, MME, HLA-DMB, ARHGAP25, PLCG2, CCR7, SMAD4, XPO7, GRB2, HNRNPUL1, SLAMF1, CD93, SPP1, CD68, RNF213, PTPN6, MDM4, CD80, HEATR1, DYNC2H1, SPTBN2, GSTK1, IL3RA, ERLIN2, CFLAR, COG2, IL2RG, LRRK2, APPBP2, IFIT3, SAMD9L, TUBGCP2, TRAT1, SLC7A3, RAB5C, CAPN1, BRF2, VMA21, CIITA, PTPN1, YWHAB, ARPC2, POU2F2, HMOX1, ATP1B3, GHR, CDC42, NPEPPS, DAPP1, STK4, SPI1, IFITM1, NR2F2, TAP2, KLRC1, MRE11, PTK2, CREB3, YES1, AMBRA1, PSMA2, PSMB9, HLA-B, HLA-C, CSF1, KLRK1, KIR3DL1, ARPC4, CLIC1, IRS2, AKT2, FAS, RPL4, NONO, RUNX3, USP19, CEBPA, AASDHPPT, PNP, PFN2, COPA, RBX1, STING1, PTPN22, CD82, PDCD1, MYL6, PSME4, CD59, BIN2, CD86, HEATR6, SERPINA1, EPAS1, ELMO1, CD79A, CD79B, TCF3, TIRAP, PPIA, COPZ1, RAB5IF, RHOA, ABI1, EIF4B, PRKAA2, SOCS1, AP1S2, TCTN2, IFNA8, CD1C, CD8A, CTLA4, MYB, POLR1B, LCP1, ADRB2, TNFSF13B, NCKAP1L, PPP3CA, CA14, CSF3R, ELAVL1, KIR2DL1, PDCD6, LMAN1, MYO19, MAPK13, SP3, HLA-DQB2, PSMA3, LILRA3, IGHMBP2, FATE1, PSMC1, YWHAH, REL, ATP6V1B2, PSMA7, CTTN, CD74, TYROBP, PPIF, TTC28, PTCH1, SLC1A5, HFE, FCGRT, DAG1, RPS17, ITK, SIN3A, PSMD6, HLA-DPB1, PPP1CA, STAT1, LGR4, PRKCD, SOD2, VTI1A, CSF2RB, BLNK, NT5E, EIF4A3, USP22, NEDD4L, CD2, DNAJA1, LAIR1, CD247, IKBKE, OLA1, TERF1, RAB8A, HLA-DQA1, KCNA3, CNBP, TLR2, MR1, RPL37, TGFA, NRBF2, COG7, SMARCA4, DNAJC1, PVRIG, DDX55, SP1, NUP107, XPO1, TAF6, KLHDC10, ATIC, RNF2, CPSF6, USP7, TPM3, WDFY2, PSMA6, IL10, GRPEL1, NUP133, LNX1, PSMB8, TNFRSF1B, HLA-DOA, WIPF1, INPPL1, GFI1, CTSD, SPTBN4, SRC, FIRRM, GOT1, PFAS, PRRG4, OBSL1, ESR1, ITGA4, KLRC2, FASLG, ABL1, GABRE, CSK, MAX, PSMC4, JAK2, HLA-DRB1, XRCC6, PES1, RPGRIP1, XPO4, MNDA, TBX21, GNAI2, TRAP1, SP100, SPTB, SAR1B, GLRA2, CSNK2A2, BTK, NFKB1, EPS8L1, MAPK8IP2, SCLT1, LIG4, PSMD7, GOSR1, KIT, ARPC3, POMC, KDM1A, HLA-DRB5, EIF3D, NCK1, ETF1, CCR5, NANOG, FGR, SGK1, TCTN1, LGALS3, CD63, POM121, FCGR2C, HLA-E, PEBP1, IFNAR2, RPN1, ASXL1, HSPA4, TUBA1C, H4C11, RPS25, TAPBP, EEF2, YAP1, SYK, EPS8, ARCN1, IRF8, RPL6, SOX2, ILF3, PRKACB, PRKCQ, CCL19, CD28, CD274, HDAC4, KIR2DL3, AKR1B1, EPHA7, EDEM1, HLA-DPA1, PSMB2, CLASP1, PLEK, CKMT1A, IFNG, EIF4G1, AP2M1, CD3G, RHPN2, AP2S1, KCNMA1, IRF1, RCN2, EWSR1, TRAF2, DTNBP1, IL2RA, RPGRIP1L, CDKN1B, WDR1, PGD, PIP4K2B, FBXO22, AHCY, BATF2, BCL2, TMEM17, RPL7, CCR2, BATF, RFX5, GATA2, FAF2, ILK, PIK3CG, ERBB2, MAP1LC3B, CCR1, ARHGEF4, GTF2B, BCL10, PAK2, RPS2, SOX6, HLA-DOB, RXRB, MCM5, SEC13, IKZF1, ADAP2, RAP1A, CNIH3, DDX6, SIRT5, LILRA1, IL22RA1, CFL1, FGD2, WAS, STAT5A, TPR, NRG1, DDB1, NLRP1, NR3C1, CNNM1, NCK2, TMEFF1, FLT1, KIF2A, RPS3, MLST8, ATP2C1, NPHP1, IL2RB, KPNA4, AP2A2, CD38, TUBA4A, IFIT2, ZAP70, CHERP, IL9R, USHBP1, ACVR1, CTSS, PSMB6, TRRAP, NUP160, SPN, ARPC1A, TKT, HLA-DMA, PSMC2, ULK1, XRN1, SCARB2, ERAP1, CAPZA1, PML, WASL, ACTB, NFATC2, LPAR6, RPL17, DOK2, GFPT1, HNF1A, TNPO2, TREX1, TRAPPC3, ISG15, PFN1, CD3D, FOXP3, RTN3, PDIA2, TRMT112, PIK3R2, ADARB1, SEMA4F, DYNC2LI1, TREM2, ITM2B, TRAF1, SLC25A5, STAT2, TMEM51, IKBKG, GAB1, AR, HBA2, AHCTF1, OAS1, USF2, TUBA3D, CDKN2A, RFC5, PRKDC, INTS4, GLUL, CTNND1, MKLN1, VWF, IARS2, CEACAM21, HCK, PSMA4, LAT, RARA, IL12RB1, SNRNP200, A2M, AXL, GOLGA2, DCTN4, RPLP0, SMAD3, HDAC6, LYL1, IFNA4, STAT4, PRDM1, ZDHHC17, PLAUR, PAXIP1, VAV3, CXCL10, EIF4E, LNPEP, SIGLEC5, HLA-F, STXBP4, PTPRC, MS4A1, ACACA, LILRB2, RFX1, LGMN, EPRS1, NPHP4, SIAH1, CAPZA2, SPTBN5, ULK2, TPM1, DDT, COG3, WBP1, PPP2CA, NIPSNAP2, CASP3, KLRC4, MAP3K5, TAF9, ACTN1, VCAM1, TLR3, LRPPRC, VPS52, LILRB1, S100A11, RPL31, TRIM21, PDCD1LG2, EEF1G, TMEM171, MSH6, TNIK, HLA-DRA, WASF2, PLCB2, PCGF2, IRS1, RPS18, LCK, HNRNPA1, ITPRIPL1, ARHGEF1, LYN, STAG2, SIRT1, PIP4K2A, AP2B1, NFS1, ZNF146, COG1, CREBBP, ARF6, CUL5, SMAD2, PLCG1, ARL1, PPP1R16A, IRF5, FCGR2A, FOXA1, TPP2, EXOC7, TAP1, PARP14, CD4, IRF2, CD160, DARS1, MAZ, RP2, PSMD2, LIMA1, TNFRSF14, XPO6, GATA3, CKAP5, PSMA8, SKAP1, IPO9, UBE2D3, IRF7, NCKAP1, GTF3C2, CD3E, TLE1, RANGAP1, LPAR1, B2M, NAT10, PAG1, HPRT1, SOX4, IL4R, KAT2A, STX16, RPL22, DRG1, TUBB3, CXCR4, JUP, AP1B1, CD1B, HCRT, PCNA, RAB7A, LYPD6, RB1CC1, FYB1, RTN4, GRIN1, IL2, UGGT1, CSTB, SORT1, P2RY12, NFKB2, PPARG, HLA-A, IL12A, ETS1, FUS, ANXA6, CD5, UBE2D2, KBTBD7, CTSC, HNRNPF, IRF3, ACAT2, NF1, SCARA3, RPTOR, PSMD13, NOS2, IRS4, SGSM3, EIF2AK2, GBP1, CUL7, TUBB2A, HOMER2, RAB6A, HLA-DQB1, IL7R, FCGR3A, INHBC, JAK1, FCGR1A

Column: 41467_2021_27651_MOESM5_ESM.xlsx-Supplementary_Data_2-Unnamed_38
Caption: correlation of their expression level with the ESTIMATE immune infiltration score (absolute correlation ≥ 0.**2**)  Supplementary Data 2
Genes (741): LRRK2, ACTB, CD247, PRKDC, CD79B, KLRC4, NCAM1, EIF2AK3, BTK, LPAR6, PDIA2, DOK2, SOD2, TMEFF1, SEC63, FOXP3, CD55, CBR1, SET, PTPRC, POLR1B, GNAI2, RAB5C, XPO1, IL2RG, ARHGAP25, PARP14, CXCL10, PTGS2, EDEM1, TAGLN2, GMPPB, ACO2, IL3RA, SH3GL2, WAS, PDGFRB, HNRNPH1, IGF2BP1, KPNB1, SIGLEC5, DARS2, MAPK3, CSNK2A1, OSMR, TFAP2C, CHERP, IRF8, GRK5, ACACA, RANBP2, TFE3, IL2RA, CD33, PTPN1, TSN, CEACAM21, HCK, CALD1, IFNAR1, ATP1A3, COPG2, IRF4, CD38, LCK, B2M, CDKN1A, TRAF1, SEC24D, STK25, VDR, BATF2, PTPRJ, DDX19A, PIP4K2A, HLA-A, CD93, MICA, HLA-DOB, FGFR3, LGALS9, SEC24A, PIK3C2A, SH3GLB1, TUBA1C, TRA2B, FLOT1, XRCC5, KCTD12, FAS, TEC, DHX30, BCL10, CNTROB, TREX1, CD63, INPP5D, DTL, BYSL, APOE, ZAP70, PREP, CCR7, IFITM1, KLRK1, TUBA1A, MDM2, GSK3B, MATR3, AP1S3, PIM1, AASDHPPT, KPNA5, HLA-DQB1, CLN3, NSDHL, POU2F2, HLA-DMB, MAX, ANXA2, CAD, HNRNPM, IFIT2, ELAVL1, PTPN11, RBM8A, ERLIN2, SERPINA1, HLA-DRB1, SMARCE1, PSMA6, CUL5, KIR3DL1, STAT5A, CDK4, HIP1R, PIK3CG, GBP1, CD82, IFNGR1, TAPBP, TNFSF13B, TCTN1, SLC25A5, IFI16, USP10, PLCB2, SPTB, ATP6V1E1, TRIM28, CLASP1, LIMA1, GATA3, CHD4, IL2, AXL, FLNC, SPTA1, LGMN, SGK1, PML, CUL3, PRKCE, ANXA1, TNFRSF1A, IRF7, LYPD6, PTPRCAP, HLA-F, HDAC4, SF3B1, CSF2RB, ATIC, MNDA, HLA-DMA, CD81, CCT3, AREG, PFAS, SMARCC1, KLRD1, OFD1, PPP1CA, WRAP53, IKZF1, PIP5K1B, AHCTF1, PTPN22, SPP1, AGTRAP, HLA-DPA1, CDC5L, TUBB6, NUP153, EPOR, DYNC2H1, IFNAR2, MCM7, PSAT1, APP, UBB, SHMT2, GRK2, FASLG, WIPF1, RIF1, ILF2, TRERF1, UBD, FYB1, LAIR1, SP3, VAV1, DHX15, PICALM, NFKB2, NEDD4, STXBP4, CD86, ST3GAL4, IFIT3, POMT2, BCAP31, NFATC2, MAZ, IFITM3, HLA-DPB1, PVRIG, CCT8, NUP107, CD2, PPARG, GRB2, NUP133, CDC73, CD4, MAPK8, SPN, PPARA, PSMB8, ANAPC5, HNRNPA1, GSTM3, GABRE, ARPC3, RCN2, RBBP4, SSR4, CLIC4, HLA-C, TRIM27, UBL4A, KIR2DL1, RAP1A, ANXA11, ILF3, CDH2, ETF1, CORO1C, ERAP1, KATNB1, CRY1, PHF11, ARRB2, PSMB9, CFL1, PECAM1, LRPPRC, SFN, LCP1, IL10, CKAP5, CCR2, VCAM1, SIRT2, CSE1L, IL2RB, EPHB4, NFATC1, PFN2, PAG1, CTSZ, LGALS1, NR1I2, SRPRB, HSP90B1, SQSTM1, MSH6, CD68, STAT2, RELA, PDCD1LG2, PFN1, DDT, HNRNPR, PATZ1, GTF3C2, AOC3, SOX6, FOXL1, LYL1, ATP6V1B2, RASSF5, LILRA1, HNRNPA2B1, EIF2B1, PTPN6, LYN, IPO9, SSRP1, TXNDC15, HFE, MCM3, IRF9, ATL3, PLCB1, PRKAA2, FUS, TLR3, ARPC2, SUCLG2, KDR, YWHAZ, PLAUR, NFKBIA, NPHP1, LILRB2, CD3E, HEATR6, PTGER3, HSD3B7, PEX19, CD5, RNPS1, RNF213, RAE1, TAP2, ACTR3, SPI1, NUCLEOLIN, IQGAP1, SERPINB4, FCGR2C, TBX21, DYNC2LI1, PRKAB2, YWHAQ, TCTN2, PRPF40A, GJA1, SLC39A11, CTSS, IL12RB1, IRF5, HLA-DQB2, PRPF40B, LAT, CD8A, LCP2, ULK1, CD1D, TARDBP, ISLR, CNIH2, SREBF1, HLA-B, IL7R, GRIN2B, KCNA6, ELMO1, PPP1CC, CD244, RAN, CSTF1, NR3C1, ARPC4, TUBA4A, ABI1, JUNB, LGALS3, ABL1, EPHA7, TOP2B, IDO1, IFNGR2, MSH2, POU2F1, F5, SNAP29, ALDOA, GCC2, NEK4, PAN2, EPAS1, IGSF8, SPTBN1, GLRA2, DAPP1, RPGRIP1, CCT2, NOP56, SIT1, ETS1, IFNG, STMN1, TAF6, RAB10, DDX51, GFPT1, IKBKE, NLRP1, RABGAP1, COG2, EGFR, DDX55, LDHA, PRDM1, PRKAB1, S100A11, PLS3, PSME4, OAS1, INTS2, TPM1, IPO5, HSP90AB1, PLCG2, SNRNP200, CCR1, ARPC5, PIP4K2B, CD28, YAP1, TERF2, CPSF6, CTNNB1, KBTBD7, HLA-DRA, NAP1L1, ATP6V1C1, FYN, KAT2A, RCC2, FCGR2A, USP22, PDCD1, IL5RA, PWP1, DHX9, USP19, SAR1B, JAK3, TNPO1, DCTN2, HLA-DQA2, CD8B, TMEM171, TAP1, HEATR1, CA14, AP1S2, WDFY2, STIM1, CPAP, CTSC, PRRG4, GRAP2, KNTC1, IRAK1, IL4R, ZACN, RPL6, PSPC1, CD1A, GFI1, CLIC1, SRD5A3, CREBBP, TREM2, CD1B, TNPO2, RHOA, CD44, NRBF2, CYFIP2, STAT1, HNF1A, PAICS, CCT4, RNASEH2A, ZDHHC17, KIR2DL3, ARHGDIA, HLA-DQA1, ADAP2, CCDC8, PLEK, HSPB1, SBDS, TLR2, RUNX3, CD9, TRIM21, TNFRSF1B, DIABLO, TANK, NUDC, LMNA, P2RY12, CSF1, CISD2, HSPD1, IKBKG, RPGRIP1L, UTP20, MYO1C, NCK1, SHC1, TMED9, GLUL, SLAMF1, RAB36, HDAC2, TTC28, CIITA, ITGA4, KAT2B, COMTD1, CREB1, KIR2DS4, DHX35, CD3G, NCK2, KHDRBS1, PIP5K1C, MMS19, ANK2, FLT1, DHCR24, MPG, HADHA, CEBPA, CD1C, GFPT2, HLA-DOA, SCAP, OBSL1, PCBP2, AHCY, KCNA3, EIF4B, GPR50, KDM1A, FANCI, NUP160, CAND1, RUNX1, TP73, HSPA4L, KLHDC10, CCT7, H1-2, VPS52, FAM114A2, NPHP4, XPO7, FCGRT, CUL7, CCR5, RPAP3, EIF1B, ITGA8, SEC23A, TUBB2A, OLA1, SLC1A5, CEP250, LILRB1, ETS2, CCL19, PIK3R2, TMEM17, YWHAH, THADA, RBM14, CD79A, TCF3, PTCH1, FGR, HLA-DRB5, NDRG1, FBL, CTSD, KIF14, OXSR1, LILRA3, FBXO6, UBE2D3, IQCB1, RFC5, VAV3, STING1, SLC7A3, ILK, TNFRSF14, IFIT1, HLA-E, ASXL1, IRF1, RFX1, PCGF2, SMARCA4, NCKAP1L, ZNF317, ISG15, CAPN1, KLRC2, PLCG1, DNAJC1, F8, IGF1R, MYH9, GTF2I, SFPQ, NANOG, PPP2R1A, TOP1, NT5E, MED20, ATF7IP, FIRRM, TBCE, IL12A, ARPC1B, MYCN, ARHGEF4, FGD2, CSF3R, NFKB1, CAV1, CDC42, GFAP, BLNK, XPOT, SEMA4F, A2M, CDKN2A, SIRT1, AP1B1, ANK3, OAT, CFLAR, SUPT16H, MSN, MS4A1, CTLA4, HNRNPU, ATF4, FCGR3A, STAT4, WDR1, NASP, MR1, FLT3, BATF, HMOX1, NONO, SOCS1, MKLN1, CD3D, CD59, CAPZA1, TYROBP, JAK2, MBP, ITK, PREB, TNF, WBP1, IRF2BP1, TRRAP, CYFIP1, EPS15, IRS1, SAMD9L, RNF2, CSTB, JAK1, SOCS3, ARF6, CDC25A, TMEM51, WDR48, GNAI1, RPS7, HDAC6, BRIP1, DDX11, BIN2, FN1, TPR, POM121, CD274, MAP3K5, ARRB1, RPL7, COPZ2, MYO5A, TAF5, APBB1IP, IL9R, AP2M1, CARD11, DCTN1, XRN2, ADRB2, IRF2, WDHD1, DDX1, RPS6KA1, TRAT1, RAB1B, DUSP3, SP100, TP53BP1, CD74, HNRNPA3, HLA-G, TFRC, CD80, STAT3, RP2, KLRC1, SNX3, PTK2B, FCGR1A, TFAP2A, HERPUD1, STAU1, ZBTB16, INHBC

Column: 41467_2021_27651_MOESM5_ESM.xlsx-Supplementary_Data_2-Unnamed_40
Caption: correlation of their expression level with the ESTIMATE immune infiltration score (absolute correlation ≥ 0.**2**)  Supplementary Data 2
Genes (899): KAT2A, DCUN1D1, IFITM3, RPA1, GRB2, MAPK3, USHBP1, TRIM28, OTUB1, NUP98, NPHP1, CUX1, CCT3, PSMB9, NCK1, RHOA, MAP1LC3B, VPS52, EPS8L2, TUBB, FCGR2C, EIF6, SHC1, ATP6V1B2, NCSTN, EED, DOK2, BCR, IRF5, PIK3C3, GAB1, VDAC1, PARP2, HERPUD1, INSR, PTPN22, NFKB1, PPP2R1A, ATL3, DPM2, ARPC5, PIN1, PTK2B, STAT4, PRKCZ, SEC23A, MCM5, CEBPA, FCGR2A, BIN2, RPL18, CBL, SLC39A11, IKBKE, HSP90AA1, SLC39A3, DNMT1, HSPA1B, HLA-DPA1, HSP90B1, NUP160, STK4, SMAD2, CDKN1B, CD3E, BCL6, CD8A, NSMAF, B4GALT3, SLC7A3, POMT2, CCR5, NSD2, PRDM1, STAU1, TAF6, TCTN2, CDK5RAP3, SUPT5H, IL12RB1, CD2, TREM2, CD1D, SIRT1, LNX1, ALDOA, ATF1, SSR4, H4C13, COPG2, CD274, NCKAP1L, SF3B1, ATP5F1B, PFN1, NTRK1, AP1S1, TRIB3, ARRB1, TFE3, GFPT1, HSD3B7, SREBF1, TAP2, ARHGAP25, TLN1, NRAS, GAPDH, PTGES3, RNASEH2A, CD3G, TMED10, ATF7IP, CSF1, RCC2, IL3RA, GOLGA5, YBX1, KCNJ8, WDR1, LGALS9, CBLB, CKMT1A, GJA1, IL2RG, TECR, NOTCH1, ARPC4, IQCB1, NR3C1, SRPRB, TLR2, CD1B, STAT1, CAMKK2, WAS, STUB1, CCT6A, NEDD4, RUNX3, ACTN1, TFRC, CCR7, PTEN, GDI1, DCTN4, STK25, IFNGR1, DEK, RNF213, MLST8, HIP1R, GOT1, AOC3, HLA-DRA, GOLIM4, POLR2A, GOT2, TNFSF13B, CUL2, PAG1, SPN, SIN3A, TMEM63B, NFKB2, BRCA2, BET1L, UBE2D1, PIK3CG, IKBKG, LPAR6, ELMO1, FLT3, GATA3, SRF, PSMA8, PGD, THY1, CSK, SATB1, VCL, ARL13B, PDCD1LG2, OSMR, ERBB3, TANK, CHEK2, MAP3K7, PPP1CC, STK24, LRPPRC, ARHGEF1, CD247, HSF1, KIR2DL1, FBXO6, KPNA4, ITGA8, MYO10, RPA3, DDX21, HLA-DOA, HSP90AB1, SH3GLB2, DTNBP1, AP2B1, VAPA, TMED9, SIGLEC5, TMEM160, SDHA, RAP1A, PVRIG, RPGRIP1, HSPA5, TUBGCP2, ZBTB16, IL1R1, CASP8, SND1, MS4A1, XRCC3, CD79A, IRF1, LAGE3, TRIM21, TMEM223, PHB1, SIT1, ANK2, PRPF19, SMARCA4, CSF3R, LILRB2, MCC, PML, PRKCQ, SCFD1, EDEM1, TRA2B, PIAS1, CTSS, SELENON, GOLGA2, SERBP1, HFE, PDIA3, RAB2A, VDAC2, STRN4, HLA-DMA, RAB1B, SPINT2, MYO19, CLASP1, PIP5K1B, DAPP1, NUP210, IFNA8, REL, PLCG1, RAF1, STIM1, HNRNPH1, SURF4, PLCB2, DDX19A, CA14, P4HB, NSDHL, BTK, CYFIP1, LPAR1, KIF2A, IPO4, NCKIPSD, AHCY, WIPF1, FABP5, CD5, BCL2, RNGTT, IRF9, CORO1C, VCAM1, CREB3, CD81, CREBBP, TRAT1, ATG2A, ULK1, EPAS1, POMGNT1, MAPK13, ATP6V1A, PYGL, CD33, CUL5, ESR2, PRPF40B, PIK3R3, WDR18, RPN1, AHSA1, SVIL, LYN, PLEK, KIR2DL3, WBP1, POLR2J, CALR, TBX21, HSPE1, NDRG1, HLA-DQB1, KEAP1, COG3, HLA-DQB2, OCRL, ATG4C, KAT2B, RPS6KA1, CCR2, CFLAR, CCR1, EXOSC4, LCK, CD3D, PRMT1, GRIN2B, IL5RA, RASSF5, IFIT2, EPOR, ATM, PFKP, DDT, COPS6, GATA1, FKBP2, TEC, XPO6, MAX, RAB5C, PTPRC, IRS2, CREB1, NEDD4L, KCNA3, PPP5C, MYCN, SGK1, STAT5A, TP53, FASN, SP100, EIF2AK2, RP2, KIT, H2AX, FASLG, NDUFA9, VIM, MAP3K1, NFKBIA, ACTR2, MAZ, ERP29, CLTA, DDX6, MME, VDR, JAK3, HLA-DPB1, CDK7, NSFL1C, FYB1, LAT, SFXN1, GRK5, PSMD3, SYNJ1, TMED3, DNAJC1, TNF, RNF139, LILRA1, IL2, PHKG2, SPP1, SOCS1, ADARB1, TARDBP, KPNA1, CDC42, IKZF1, PAICS, CNNM1, HINT1, GLUL, IFNG, CD1C, PGLS, CSDE1, TMEM115, HLA-DRB5, MR1, KLRC4, VEGFA, ABL1, SGTA, NAP1L1, GNB1, SP3, FCGR3A, TIMM13, INPP5D, DHX30, FAS, LYL1, JAK2, LILRB1, THOC5, SH3KBP1, CRK, SPTA1, GRAP2, NRBF2, TAP1, CAPZA1, CKMT1B, PLCG2, IKBKB, TGFBR1, KLRK1, DDIT3, IL2RA, LGALS3BP, TUBA4A, LRFN3, SYK, NFS1, PACC1, CSNK1E, SEC16A, LIFR, PDCD1, GATA2, IRF2BP1, FYCO1, PIK3R1, DYNC2LI1, PIP4K2A, SGSM3, ARPC1B, GH1, EIF3B, CD38, EIF2S1, RTN3, PSMD8, SEMA4F, NR2F2, CYFIP2, NUP93, KPNA5, LGMN, IDO1, OBSL1, SPTBN2, SOCS2, AIMP1, RAD23A, NFATC2, HMOX1, HLA-DRB1, BCAP31, ITPRIPL1, HLA-F, RPS15, IRF2, ARRB2, HLA-DQA2, ZC3HAV1, IL7R, NXF1, AP1M2, FOXO3, POLR2C, HSD17B12, GTF2F1, UACA, DOK1, TMED2, SAR1A, CALD1, ADRB2, ABI1, COG1, SCN2B, AP1S2, MPG, RAC1, ATP1B1, KATNB1, ANXA6, RPL8, MRE11, BCAR1, TBCE, TRAP1, EGR1, PICALM, ATP6V0A1, SCARA3, TMEM33, KDELR1, KIR2DS4, NUP153, CIITA, IL4R, HCK, RDX, TSC22D1, ITK, IRF4, MDH2, CLIC4, CCL19, PSMB8, KCTD12, CTLA4, PAK2, DDX3X, HRAS, CACYBP, CD1A, MYH9, VAV3, RPA2, STAT5B, ZBTB20, YAP1, MAPK14, IL12A, ITFG1, KLRC2, IGSF8, SOCS3, RAE1, NFATC1, ETS1, PTK2, SEC61B, TOP2B, COPE, BATF, TUBG1, CD244, CD74, CD86, TMCO6, SMURF2, ACTB, IFIT3, KLRD1, PEX19, ILK, DYNLL1, GFPT2, CEP135, FLNA, IFNAR2, ARPC1A, CXCR4, HLA-DMB, RNPS1, STK11, RORC, AXL, EIF2B2, PGRMC1, EPS15, H4C14, PSMB5, CISD2, TERF2, SOD2, DYNLRB1, PECAM1, DNM2, DDA1, GMPPB, RAB30, TUBA1B, ERAP1, DDX18, IFITM1, ATP1B3, MYB, PTPN6, GCNT2, APBB1IP, PRLR, STAT2, IQGAP1, TLR3, GLT8D2, FAM114A2, CD8B, IFIT1, PDGFRB, PIK3C2A, IFNAR1, LTA4H, COPZ2, PLAUR, COG2, HSPD1, CARD11, STX6, OLA1, A2M, SCLT1, KDR, ELMO2, RB1, LARP1, SPI1, NASP, SLC2A4, PSMB7, OAF, UBE2G2, PIAS2, CAV1, MSN, TAF5, COPZ1, CD68, CFTR, IL9R, GFI1, RANBP9, ARV1, RUNX1, FOXP3, DDX51, KITLG, TOMM40, FN1, P2RY12, TNPO2, LGALS1, RUVBL2, SCAP, SMURF1, HDAC5, MYC, FGR, ISG15, TRAPPC5, VIPR1, FARSA, IL6ST, TMEFF1, IL2RB, APEH, F8, FGD2, HECW2, TEK, ISLR, SCCPDH, NEK9, TRAF1, ETS2, ENO2, NOS2, CTSZ, CNBP, SNRPA, HLA-DQA1, ULK2, LCP1, STAG1, HLA-DOB, VAV1, WASL, TBP, HPRT1, MRPS17, BAIAP2, ESR1, POLL, FH, VWF, HSPA9, EIF2S3, ARPC2, PIK3CA, TPM1, MNDA, HLA-E, NUP50, VHL, CSF2RB, TMEM17, KLRC1, BET1, UTP15, PIM1, UVRAG, DAG1, GBP1, ACACA, ITGA4, HLA-B, KPNA3, ZAP70, DCTN2, ANXA1, POLR1D, PTPRCAP, PDCD6, SAR1B, CD28, FYN, UPF1, APOE, PPP1R16A, MIF, TYROBP, SIVA1, TRAPPC9, STX16, ADAP2, TFAM, CYC1, RPN2, LRRC40, KIR3DL1, BLNK, SLAMF1, PTPN1, PRKAB1, DIABLO, TRAF6, PRRG4, ITGB1, NUDC, MCM6, GAB2, CHERP, CDK5, TUBA3D, GLRX5, IL10, DDX5, CXCL10, TTLL12, EEF1A1, BSG, AP1B1, RIGI, NUP43, ASXL1, POLR1G, SAMD9L, MTOR, EPB41, ACTR3, BAG2, TUFM, ERGIC3, FAM241B, MAP2K1, TTC28, AKR7A2, TBCA, SIRT7, FCGRT, ATAD3A, LNPEP, MYO5A, CD79B, TLR9, LILRA3, FHL1, CUL7, COG7, CD4, SH3GLB1, HGS, PIK3R2, CTNNB1, PTBP1, RBL1, RFX5, SNX3, PARP14, XRN1, ZNRD2, GNAI2, SFPQ, CD80, HNF1A, NLRP1, PSME4, KLHL8, CCT7, PRKAG1, JUP, FOXK2, HSPH1, CSNK1D, TUBA1A, CCDC8, NUBP2, HIF1A, ATXN1, POM121, FCGR1A, PXN, STING1, HLA-C, WASF2, CLPP, WDR48, DISC1, JAK1, IFI16, POLR2H, YWHAE, GRIN1, CEACAM21, FBXO5, VTI1A, MRPL40, SLC39A4, PTGER3, SUMO3, UBD, WIPI2, CYCS, GHR, HEATR6, SOS1, AKR1B1, POLR2L, CD44, STAT6, TRAPPC10, TUBB6, UFM1, PIP4K2C, SEC61A1, POU2F2, TNFRSF1B, B2M, SIAE, ATR, CDK2, RIF1, LCP2, HCRT, SLC25A1, ECHS1, FKBP8, RARS1, SBDS, HSPA1A, AR, LSM7, ARL1, PLS3, WDR11, CD93, SNRPD1, PIAS4, POLR2I, LAIR1, CD160, NCK2, UXS1, ARF1, RANGAP1, IRF8, LRRK2, CTSC, HIVEP2, HBA2, SYNCRIP, STAT3, COL14A1, CALU, COMTD1, FLNC, PHF11
